Source: Rummagene, which extracts columns of genes from supplementary tables. Genes are given as human symbols even where the study used another organism, and not in the table's order.

Genes (27): ADAMTS4, ANGPTL4, CCL2, CLEC4D, CSF3R, CXCL1, CXCL2, CXCL5, EREG, HP, IL11, IL1B, IL1R2, IL6, ITLN1, LCN2, LGI2, LRG1, MMP10, MMP13, MMP3, PLA2G4C, S100A8, S100A9, SELL, TIMP1, WFDC12
Column: Table1.XLSX-S4-Unnamed_2

Genes (113): ACOD1, ADAMTS1, ADAMTS4, ALDH1A3, ALPL, ANGPT4, ANGPTL4, ANGPTL7, AOAH, APOLD1, ARG2, ARHGAP9, BEX4, BMPER, C7, CAPSL, CCL3, CCL4, CD302, CD68, CHST11, CLCA1, CLCA2, CLEC4D, CLEC4E, CLEC7A, COL18A1, CPZ, CRISP3, CRLF2, CSF3R, CXCL2, CXCL3, CYP1B1, DENND11, DNAH5, DRC10, DUSP1, EDNRB, EREG, ESRRG, EXOC3L4, FABP5, FAM221A, FCGBP, FGFR3, FPR1, FUT9, GGT5, GRPR, HP, HSD11B1, HTR4, IFITM1, IGFBP5, IL1A, IL1B, INHBB, ITLN1, KCNF1, KIF26B, KIRREL3, KRT17, LCN2, LGI2, LGMN, LRRC25, MARCKSL1, MCEMP1, MGARP, MMP27, MMP8, MMP9, MT2A, NCF1, NLRP3, OLR1, PAPPA, PDZD7, PIWIL2, PLA2G4D, PLA2G7, PLEKHD1, PREX1, PRSS22, RASD2, REL, RHOV, S100A8, S100A9, SAMD13, SCIN, SEMA7A, SLC26A3, SLC2A6, SMIM3, SMOC1, SMPX, SNX10, SPINK4, SPTA1, ST3GAL4, ST3GAL6, STEAP4, TARM1, TGM1, TGM2, TMEM132C, TREM1, TRIM10, TYROBP, WEE2, ZXDA
Column: Table1.XLSX-S5-Unnamed_2

Genes (91): ACOD1, ADAMTS1, ADAMTS4, ALDH1A3, ALPL, ANGPTL4, ANGPTL7, APOLD1, ARHGAP9, BEX4, CAPSL, CCL2, CCL3, CCL4, CD68, CHST11, CLCA1, CLCA2, CLEC4D, CLEC4E, CLEC7A, COL18A1, CPZ, CRLF2, CSF3R, CXCL1, CXCL2, CXCL3, CXCL5, CYP1B1, DENND11, EDNRB, ESRRG, FAM221A, FCGBP, FGFR3, FPR1, GGT5, HSD11B1, HTR4, IFITM1, IGFBP5, IL11, IL1A, IL1B, IL6, INHBB, KCNF1, KIF26B, LCN2, LGI2, LRG1, LRRC25, MCEMP1, MMP10, MMP13, MMP27, MMP3, MMP8, MMP9, NCF1, NLRP3, OLR1, PAPPA, PDZD7, PLA2G7, PLEKHD1, PREX1, PRSS22, REL, S100A8, S100A9, SAMD13, SCIN, SELL, SEMA7A, SLC26A3, SLC2A6, SMIM3, SMOC1, SNX10, ST3GAL6, STEAP4, TGM2, TIMP1, TMEM132C, TREM1, TYROBP, WEE2, WFDC12, ZXDA
Column: Table1.XLSX-S6-Unnamed_1

Genes (21): ACOD1, APOLD1, CAPSL, CPZ, DENND11, FAM221A, GGT5, KCNF1, LGI2, LRRC25, MCEMP1, MMP27, PLEKHD1, PRSS22, SAMD13, SMIM3, ST3GAL6, TMEM132C, WEE2, WFDC12, ZXDA
Column: Table1.XLSX-S7-Unnamed_1

Genes (16): CAPSL, CPZ, DENND11, FAM221A, KCNF1, LGI2, LRRC25, MMP27, PLEKHD1, PRSS22, SAMD13, SMIM3, TMEM132C, WEE2, WFDC12, ZXDA
Column: Table1.XLSX-S8-Unnamed_1

Paper: PMC11321978
